Gene lists read by software from the paper's tables and supplementary files (Rummagene). Names were converted to human gene symbols, whatever the organism studied; row order is not kept.

Genes (8): ATP5PF, F10, F2, F3, F5, F7, F8, F9
Column: v1.xml-Table_2-Fraction_ID

Paper: PMC13564798
